Source: Rummagene, which extracts columns of genes from supplementary tables. Genes are given as human symbols even where the study used another organism, and not in the table's order.

Genes (7): GDF11, INHBA, INHBB, MSTN, TGFB1, TGFB2, TGFB3
Column: 12276_2020_516_MOESM1_ESM.docx-0-Protein
Caption: analyzed the evolutionarily constrained regions (ECRs) of the proteins (Fig. 2a and Supplementary Table **S1**)  Table S1

Paper: PMC8080601
